Paper: PMC11079464 (part 2 of 2)
Source: Rummagene, which extracts columns of genes from supplementary tables. Genes are given as human symbols even where the study used another organism, and not in the table's order.

Column: mmc3.xls-Supplementary_File_2-gene_name
Genes (591): ABCG1 ABTB1 ACAT1 ACHE ACTL6A ACYP1 ADAM8 ADARB2 ADGRB2 ADGRG1 ADM2 AHNAK AK6 ANKRD33B ANLN ANP32E ANXA1 ARHGAP11A ARHGAP19 ARHGAP31 ARHGEF39 ARPC1A ARSD ASB2 ASF1B ATAD2 ATP5PF AUNIP AURKA AURKB BANF1 BCAS1 BCL3 BIK BIRC5 BLM BMP2K BOLA3 BTG3 BTNL9 BUB1B BZW2 C12orf75 C15orf62 C18orf54 C3orf52 C9orf40 CACYBP CALCOCO1 CASZ1 CBLN3 CBX3 CC2D2B CCDC150 CCDC34 CCL3 CCL4 CCL4L2 CCNA2 CCNB1 CCNB2 CCR7 CD22 CD37 CD40 CD79A CD79B CD82 CD84 CDC20 CDC25C CDC45 CDC6 CDCA2 CDCA3 CDCA5 CDCA8 CDH1 CDK1 CDK2 CDKN3 CENPA CENPH CENPK CENPQ CENPU CENPW CENPX CEP15 CEP55 CFLAR CHAF1B CHEK1 CHEK2 CHL1 CIB1 CIP2A CKAP2L CKS1B CKS2 CLEC16A CLIP2 CNR2 COL1A1 COPRS CR1 CR2 CSE1L CSNK2B CSRNP3 CST7 CTSH CXCL10 CXCL9 CYP4F3 DBF4 DDIAS DEK DENND11 DEPDC1 DEPDC1B DEPP1 DGKI DIAPH3 DLGAP1 DLGAP5 DNA2 DONSON DRC3 DSCC1 DTYMK DUT DYRK1B E2F7 EBI3 EBNA1BP2 ECT2 EGR1 EGR2 EGR3 EIF1AY EIF3C ELL3 ELP5 EME1 ENDOD1 ENTREP2 ERCC6L ERH ERICH3 ESCO2 ETS1 ETV4 ETV5 EVC EVI2A EXO1 EXOSC8 EXOSC9 EZH2 FABP5 FANCC FANCD2 FANCI FBRS FBXO5 FCER2 FCGR2C FEN1 FGD2 FIRRM FLNB FMNL3 FOXM1 FRMD4A GALE GALNT6 GAR1 GAS6 GBP2 GBP4 GEM GGCT GGH GINS1 GINS3 GINS4 GIPR GLA GLDC GLYATL2 GNB4 GPER1 GPN3 GPR135 GPR155 GPR157 GPX3 GRM3 GTF2A2 GTSE1 GYPB H1-0 H2AC6 H2AX H2AZ1 H6PD HAUS8 HECTD4 HELZ2 HES1 HIGD1A HIP1 HJURP HMGB1 HMGB2 HMGB3 HMGN1 HMGN2 HMGN5 HMMR HNRNPA2B1 HNRNPAB HPDL HPRT1 HSPB1 HSPD1 HSPE1 ICAM1 IDUA IFI44L IFI6 IFIH1 IFT25 IKBKE IKZF3 IL10RA IL13RA1 IL15 IL16 IL6ST IL7 ILF2 IRF5 ITGA1 ITGAE ITGB3 ITPR2 JAK3 JPT1 KCNH2 KDM7A KIF11 KIF14 KIF15 KIF18B KIF20A KIF22 KIF23 KIF24 KIF2C KIF4A KIFC1 KIFC3 KLHL13 KLHL24 KLHL36 KLK1 KNL1 KNSTRN KPNA2 KREMEN2 LAMTOR5 LAX1 LEF1 LILRA4 LILRB1 LIN9 LINGO3 LMNB1 LRG1 LRR1 LRRC42 LRRC56 LRRCC1 LSM3 LSM5 LSS LYAR LYST MAD2L1 MAFF MAGOH MAGOHB MANF MAP3K8 MBD5 MCM10 MEIOSIN MELK MGLL MICAL3 MIS18A MKNK2 MND1 MRPL11 MRPL27 MRPL51 MRPL55 MRPS7 MS4A14 MS4A7 MT-ND4L MTFR2 MTHFR MTLN MVP MYBL1 MYL12B MYO16 MYO1C NAALAD2 NAB2 NAMPT NASP NATD1 NAV1 NAV2 NCAPG NCAPG2 NCAPH NCF2 NCKAP5L NCOR2 NCR2 NDC1 NDC80 NEIL3 NEK2 NEK8 NFAM1 NHSL1 NIBAN3 NIPAL2 NME1 NOL4L NOP10 NPM3 NR2F1 NRG2 NRGN NRXN3 NT5DC2 NTNG2 NUCB2 NUDT1 NUDT15 NUF2 NUP37 NUP85 NUSAP1 ODC1 OR2B6 ORC6 OTP OXCT1 PAG1 PAH PAK1IP1 PARP2 PBK PBXIP1 PCDHGB3 PCLAF PCNA PDCD1LG2 PDE5A PDSS1 PFDN6 PGK1 PHF19 PHF5A PHGDH PHOSPHO1 PIF1 PIK3CD PIK3IP1 PILRA PIM2 PINK1 PLCH2 PLK1 PLK4 PLS3 POC1A POLA2 POLB POLE3 POLQ POLR2F POLR2L POLR3K PORCN POU2AF1 POU2F2 PPARA PPEF1 PPIH PPM1L PPP1R9B PRDX1 PRIM2 PRLR PRR18 PRRT3 PRTFDC1 PSAT1 PSMC3IP PSME2 PSMG1 PSMG3 PTGS1 PTK7 PTTG1 RAB29 RAB37 RACGAP1 RAD51AP1 RAD51C RAD54L RALGPS1 RANBP1 RASSF4 RECQL4 RELB REXO5 RFC3 RFC4 RFC5 RGS2 RHBDL3 RHNO1 RIMBP2 RIPOR2 RPA3 RPL26L1 RRM1 RRM2 RTL3 RUFY4 RUMY1 RUMY2 RUMY3 RUMY4 RXRA S100A10 SACK1D SAE1 SASH3 SBDS SCML2 SDC3 SEC61G SELENOK SEMA6A SERPIND1 SGCA SGPP2 SH2D2A SH2D5 SH3PXD2A SH3TC1 SHCBP1 SIDT2 SKA1 SKA3 SLA SLBP SLC14A1 SLC22A23 SLC24A4 SLC26A1 SLC35E2B SLC45A3 SLC6A16 SMC2 SMCO4 SNRPB SNRPC SNRPD1 SNRPD3 SNRPG SNX11 SNX29 SOD1 SPAG5 SPC24 SPC25 SPDL1 SREBF1 SRI SRM STARD10 STK39 STMN1 SUB1 SUV39H1 SYNE2 SYNE3 SYNM SYNPO TACC3 TAPBP TCF19 TCF7 TCP11L2 TEDC2 TEX30 THEMIS2 TIMM21 TJP2 TK1 TLR1 TLR3 TLR6 TM7SF2 TMA7 TMEM106C TMEM14B TMOD1 TMPO TMPPE TNF TNFAIP3 TNFRSF13C TOP2A TP53I3 TP53INP1 TP63 TPRKB TPX2 TRAIP TRANK1 TREML2 TRIP13 TROAP TRRAP TSFM TSPAN11 TSPYL2 TTC21A TTN TUBA1B TUBA1C TUBA4A TUBB TUBB4B TUBG1 TXN TXNDC17 TYMS UBE2C UBE2T UNC119 UQCRQ USP1 UTP11 VCAM1 VMAC VMP1 VRK1 WARS1 WDFY4 WDR62 WHRN WSB2 XAF1 XCL1 YPEL3 YWHAH ZBTB20 ZCWPW1 ZFHX2 ZNF367 ZNF425 ZNF446 ZNF469 ZNF81 ZNRD2 ZWILCH ZWINT

Column: mmc4.xls-Supplementary_File_3-gene_id
Genes (1040): ABCA5 ABCG1 ABHD11 ABHD5 ABTB1 ACD ACER2 ACHE ACRV1 ACSS1 ACTA2 ACTL6A ADAMDEC1 ADD2 ADGRB2 ADGRF3 ADM2 ADTRP AEN AKIRIN2 ALMS1 ANKRA2 ANKRD29 ANLN ANP32E ANXA4 APEX2 APOBEC3B APOBEC3C ARFGEF3 ARHGAP11A ARHGAP19 ARHGAP28 ARHGAP33 ARHGEF25 ARHGEF39 ARHGEF6 ARL13B ARL6IP5 ARRDC3 ASAH1 ASF1B ASPM ASTN2 ATAD2 ATAD3C ATAD5 ATOX1 ATP6V0D2 ATP6V1A ATP6V1H ATP8B4 AUNIP AURKA AURKB AXL BACE2 BAMBI BARD1 BATF BAX BBC3 BBS2 BCAR1 BCL2 BHLHE40 BICDL1 BIRC5 BLM BLNK BORA BRCA1 BRCA2 BRI3BP BRICD5 BRIP1 BTG1 BTG2 BTNL9 BUB1 BUB1B BUD13 C12orf75 C15orf62 C18orf54 C1QTNF1 C1orf198 C1orf56 C21orf58 C3 C3orf80 C4orf46 C5AR1 C9orf153 CA8 CAB39L CABLES2 CABYR CALHM1 CAMLG CAPN5 CAPN8 CARD14 CARMIL3 CASP2 CASP8AP2 CBLN3 CBX1 CBX2 CCDC102B CCDC138 CCDC14 CCDC15 CCDC150 CCDC18 CCDC187 CCDC77 CCDC90B CCNA2 CCNB1 CCNB2 CCNE2 CCNF CCNG1 CCNG2 CCR1 CCR7 CD226 CD244 CD300A CD37 CD40 CD48 CD55 CD70 CD79B CD82 CDC20 CDC25A CDC25B CDC25C CDC45 CDC50A CDC6 CDC7 CDCA2 CDCA3 CDCA4 CDCA5 CDCA7 CDCA7L CDCA8 CDH24 CDK1 CDK2 CDKN1A CDKN1C CDKN2AIP CDKN2C CDKN3 CDR2 CDT1 CEND1 CENPA CENPE CENPF CENPI CENPK CENPL CENPN CENPO CENPQ CENPU CENPW CEP128 CEP152 CEP170B CEP41 CEP55 CEP68 CEP72 CEP78 CERK CHAC2 CHAF1A CHAF1B CHAMP1 CHEK1 CHL1 CHLSN CHN1 CHRNA5 CHST14 CHTF18 CHURC1 CIP2A CIT CKAP2L CKS1B CKS2 CLBA1 CLCA2 CLEC7A CLN5 CLN8 CLSPN CNNM2 CNOT9 COCH COL1A1 COQ2 COQ8A CORO1A CPAP CPEB4 CPNE7 CR1 CRACD CREBRF CSE1L CSF1 CSTF2 CTDSPL2 CTNNAL1 CTNND2 CTPS1 CTSB CTSS CXCL8 CXCR3 CYP4F2 CYP4F3 DARS2 DBF4 DBF4B DCK DCLRE1B DCXR DDIAS DDX11 DEK DEPDC1 DEPDC1B DEPP1 DGCR8 DGKI DHFR DHFR2 DIAPH1 DIAPH3 DIRAS1 DLGAP5 DMC1 DNA2 DNAI3 DNAJC18 DNAJC9 DNMT1 DOCK4 DOK7 DONSON DRAM1 DSCC1 DTL DTX4 DTYMK DUSP15 DUSP4 DUSP5 DUT DYM DYNLL2 DYRK1B E2F1 E2F2 E2F8 EAF2 EBI3 ECT2 EDA2R EEPD1 EGR1 EGR2 EGR3 EI24 EIF2A EIF3E EIF4A3 EME1 ENDOD1 ENO2 EOMES EPB41L2 EPS8L2 ERAP2 ERCC6L ESCO2 ESPL1 ESRRB ETS2 ETV4 ETV5 EVI2B EXO1 EXOSC8 EXOSC9 EZH2 F5 FAM111A FAM111B FAM222A FANCA FANCB FANCC FANCD2 FANCE FANCG FANCI FANCM FAS FBXO2 FBXO22 FBXO32 FBXO4 FBXO43 FBXO44 FBXO5 FCER1G FCMR FDXR FECH FEN1 FGD2 FGD6 FHL1 FHL2 FHOD1 FIG4 FIGNL1 FIRRM FLT3 FNIP2 FOXM1 FOXRED1 FOXRED2 FUCA1 FUS FZD1 GABBR2 GADD45A GAS2L3 GASK1B GBP4 GCLM GDF15 GDPD5 GFI1 GINS1 GINS2 GINS3 GINS4 GJC1 GLYATL2 GM2A GMPPB GMPS GNB4 GNG2 GOLIM4 GPAT2 GPATCH11 GPCPD1 GPI GPR137C GPR155 GPR157 GPR183 GPR19 GPR55 GPRIN1 GPSM2 GPT2 GRK5 GRM3 GRN GSN GSTCD GSTM4 GTSE1 H1-0 H2AC20 H2AX H2AZ1 H2AZ2 H2BC5 H2BC9 H3C6 HACD3 HASPIN HAUS5 HAUS7 HAUS8 HBP1 HCK HEATR4 HELLS HES1 HIRIP3 HJURP HLTF HMGB1 HMGB3 HMGXB4 HMMR HNRNPA2B1 HNRNPAB HPDL HPSE HROB HSD17B11 HSPA4L HSPA8 IDH2 IFI30 IFI6 IFIH1 IGBP1 IGDCC4 IKBIP IL10RA IL17B IL1R2 IL7 ILDR2 IMPA2 INCENP IQCB1 IQGAP3 ISCU ITGA1 ITGB1BP2 ITGB3BP ITGB7 ITGBL1 ITPKC ITPRIPL1 IVNS1ABP JMY JPT2 KANK2 KCNJ3 KCNQ1 KCTD12 KCTD15 KDM2B KIF11 KIF14 KIF15 KIF18A KIF18B KIF20A KIF20B KIF21B KIF22 KIF23 KIF24 KIF2C KIF4A KIF7 KIFC1 KLF10 KLF5 KLHL13 KLHL24 KLK1 KLK2 KNL1 KNSTRN KNTC1 KPNA2 KPNB1 KRTCAP3 KSR2 LACTB LAMP3 LAMP5 LAX1 LBH LBR LCE1E LDHA LGALS1 LGALS3 LGALS9 LGALS9C LGI4 LGMN LIF LIG1 LILRA4 LILRA5 LIN54 LIN9 LMBR1L LMNB1 LONP1 LRP8 LRR1 LRRC20 LRRC59 LRRC8D LRRCC1 LSM11 LTA LTB4R LURAP1L LY9 LYST MAD2L1 MAGED2 MAP2 MAPRE3 MARCKSL1 MARS1 MASTL MCIDAS MCM10 MCM2 MCM3 MCM4 MCM5 MCM6 MCM7 MCM8 MCM9 MCMBP MDC1 MDM2 MELK MFSD2A MIB2 MKI67 MKNK2 MLH1 MMS22L MND1 MNX1 MOSPD1 MPP7 MS4A14 MS4A7 MSH2 MSH6 MSTO1 MTBP MTFR2 MTHFD1 MTHFD1L MTHFD2 MTURN MUC5AC MVP MXI1 MYB MYBL1 MYBL2 MYCL MYO19 N4BP2L1 NAALAD2 NAALADL2 NAB2 NADSYN1 NAGLU NASP NBPF3 NCAPD2 NCAPD3 NCAPG NCAPG2 NCAPH NCAPH2 NCF2 NDC1 NDC80 NDFIP1 NDRG1 NECTIN4 NEDD4 NEIL1 NEIL3 NEK2 NEMP1 NEMP2 NETO2 NEXN NFAM1 NGFR NHSL1 NID1 NIM1K NOD1 NOL12 NOP53 NOP56 NOSTRIN NPAS1 NR1D2 NR2F1 NREP NRG2 NRGN NRM NRXN3 NSD2 NT5DC2 NTN4 NTPCR NUDT16 NUF2 NUP160 NUP188 NUP205 NUP58 NUP85 NUSAP1 ODF2 OIP5 OPTN OR2B6 ORAI3 ORC1 ORC6 ORMDL3 OTP OXCT1 PAPLN PAQR4 PARP1 PARP10 PARP2 PARPBP PBK PBXIP1 PCCA PCLO PCNA PDCD1LG2 PDSS1 PELI2 PGAM1 PGRMC1 PHACTR1 PHF19 PHF6 PHGDH PHLDA3 PHLDB3 PHTF1 PIDD1 PIF1 PIK3IP1 PILRA PIM2 PIMREG PKIA PKMYT1 PKNOX1 PKP4 PLA2G2D PLAU PLCB4 PLCXD1 PLEKHA6 PLEKHA7 PLEKHB1 PLIN4 PLK1 PLK4 PLXNB2 PLXNB3 PLXNC1 POC1A POGLUT3 POLA1 POLA2 POLD1 POLD3 POLE POLE2 POLQ POLR3G PORCN POU2F2 PPARGC1A PPDPF PPM1D PRC1 PRCP PRELID3A PREPL PRF1 PRIM1 PRIM2 PRIMPOL PRKAB2 PRKCH PRKX PRPF19 PRPS1 PRPS2 PRR11 PRR18 PSAP PSAT1 PSMC3IP PSRC1 PTCHD4 PTDSS1 PTK7 PTPN7 PWWP2B PXT1 PYCR1 PYHIN1 QPRT RACGAP1 RAD1 RAD18 RAD51AP1 RAD51D RAD54L RAD9B RADX RANGAP1 RASSF3 RASSF8 RBBP8 RBL1 RBM38 RBPJ RCCD1 RDM1 RECQL4 REEP1 REEP2 REEP4 REXO5 RFC1 RFC2 RFC3 RFC4 RFC5 RFK RFWD3 RGCC RIMKLA RIMS3 RMI1 RMI2 RND3 RNF19B RPA1 RPA2 RPS27L RPS29 RRAD RRAGD RRM1 RRM2 RRM2B RTKN2 RTL3 RTTN RUMY1 RUMY2 RUMY3 RUMY4 S100PBP S1PR2 SACK1D SAE1 SAMD1 SAMSN1 SANBR SAPCD2 SASS6 SATB1 SCML2 SCN2A SCRIB SCUBE3 SDCBP SDSL SEC24D SEMA6A SERPIND1 SERPINI1 SESN1 SESN2 SESTD1 SF3B4 SGCA SGK3 SGMS2 SGO1 SGO2 SH2D2A SH2D3C SH3TC1 SHCBP1 SHMT1 SIDT2 SIRT4 SKA1 SKA2 SKA3 SKP2 SLA SLAMF1 SLAMF7 SLC14A1 SLC15A4 SLC16A14 SLC1A5 SLC25A18 SLC25A35 SLC26A11 SLC2A5 SLC37A4 SLC38A5 SLC43A2 SLC43A3 SLC60A2 SLC6A16 SLC6A4 SLCO4A1 SLF1 SLFN11 SLFN12 SLFN12L SLFN13 SMAD9 SMARCA1 SMC1A SMC2 SMC4 SNX11 SNX21 SPAG5 SPATA18 SPC24 SPC25 SPDL1 SPIB SPIN4 SPOPL SPPL2A SREBF1 SRGAP2 SSRP1 SSTR2 SSX2IP ST3GAL5 STAMBPL1 STARD10 STAT3 STIL STK17A STMN1 STOX2 STRIP2 SULT1C2 SUPT16H SUV39H1 SUV39H2 SVIP SYCP2 SYF2 SYNJ2 SYNM SYTL1 SYTL2 TACC3 TAF15 TAF5 TANK TBC1D30 TBC1D31 TBC1D4 TBCCD1 TBCD TBX2 TCF19 TCFL5 TCHP TCOF1 TDP1 TDRD12 TEDC1 TEDC2 TELO2 TERT TESK2 TEX19 TEX30 TFDP1 TFR2 THEMIS TICRR TIGAR TIMELESS TIPE3 TIPIN TK1 TLCD3A TLCD3B TLL2 TLR3 TLR4 TMBIM1 TMEM106C TMEM150A TMEM191B TMEM191C TMEM201 TMEM209 TMEM273 TMEM68 TMPO TNF TNFAIP3 TNFRSF10B TNFRSF10D TNFRSF13C TNFRSF14 TNFSF9 TOE1 TONSL TOP2A TOPBP1 TP53I3 TP53INP1 TPGS2 TPRG1L TPST1 TPX2 TRA2B TRABD2A TRAF4 TRAIP TREML2 TRIAP1 TRIM22 TRIM3 TRIM38 TRIM56 TRIM7 TRIP13 TRMT9B TROAP TRPM4 TSPAN11 TSPAN12 TSPAN31 TSPOAP1 TSPYL2 TTC13 TTF2 TTK TTL TUBA1B TUBA1C TUBA4A TUBB TUBB4B TUBG1 TUBGCP3 TYMS UBASH3B UBE2C UBE2QL1 UBE2T UBR7 UBTD2 UHRF1 UNC119 UNG USP1 USP13 UST VAMP2 VANGL2 VASH2 VSIR WDFY1 WDHD1 WDR62 WDR76 WDR90 WEE1 WWOX XCL1 XKR6 XPC XRCC2 YBEY YPEL2 YPEL3 YPEL5 YWHAH ZBBX ZBTB2 ZBTB20 ZC2HC1C ZFAND1 ZFYVE1 ZGRF1 ZMAT3 ZNF215 ZNF273 ZNF277 ZNF33B ZNF367 ZNF385A ZNF44 ZNF441 ZNF442 ZNF443 ZNF519 ZNF561 ZNF563 ZNF627 ZNF658 ZNF682 ZNF703 ZNF714 ZNF93 ZWILCH ZWINT

Column: mmc4.xls-Supplementary_File_3-gene_name
Genes (1042): ABCA5 ABCG1 ABHD11 ABHD5 ABTB1 ACD ACER2 ACHE ACRV1 ACSS1 ACTA2 ACTL6A ADAMDEC1 ADD2 ADGRB2 ADGRF3 ADM2 ADTRP AEN AKIRIN2 ALMS1 ANKRA2 ANKRD29 ANLN ANP32E ANXA4 APEX2 APOBEC3B APOBEC3C ARFGEF3 ARHGAP11A ARHGAP19 ARHGAP28 ARHGAP33 ARHGEF25 ARHGEF39 ARHGEF6 ARL13B ARL6IP5 ARRDC3 ASAH1 ASF1B ASPM ASTN2 ATAD2 ATAD3C ATAD5 ATOX1 ATP6V0D2 ATP6V1A ATP6V1H ATP8B4 AUNIP AURKA AURKB AXL BACE2 BAMBI BARD1 BATF BAX BBC3 BBS2 BCAR1 BCL2 BHLHE40 BICDL1 BIRC5 BLM BLNK BORA BRCA1 BRCA2 BRI3BP BRICD5 BRIP1 BTG1 BTG2 BTNL9 BUB1 BUB1B BUD13 C12orf75 C15orf62 C18orf54 C1QTNF1 C1orf198 C1orf56 C21orf58 C3 C3orf80 C4orf46 C5AR1 C9orf153 CA8 CAB39L CABLES2 CABYR CALHM1 CAMLG CAPN5 CAPN8 CARD14 CARMIL3 CASP2 CASP8AP2 CBLN3 CBX1 CBX2 CCDC102B CCDC138 CCDC14 CCDC15 CCDC150 CCDC18 CCDC187 CCDC77 CCDC90B CCNA2 CCNB1 CCNB2 CCNE2 CCNF CCNG1 CCNG2 CCR1 CCR7 CD226 CD244 CD300A CD37 CD40 CD48 CD55 CD70 CD79B CD82 CDC20 CDC25A CDC25B CDC25C CDC45 CDC50A CDC6 CDC7 CDCA2 CDCA3 CDCA4 CDCA5 CDCA7 CDCA7L CDCA8 CDH24 CDK1 CDK2 CDKN1A CDKN1C CDKN2AIP CDKN2C CDKN3 CDR2 CDT1 CEND1 CENPA CENPE CENPF CENPI CENPK CENPL CENPN CENPO CENPQ CENPU CENPW CEP128 CEP152 CEP170B CEP41 CEP55 CEP68 CEP72 CEP78 CERK CHAC2 CHAF1A CHAF1B CHAMP1 CHEK1 CHL1 CHLSN CHN1 CHRNA5 CHST14 CHTF18 CHURC1 CIP2A CIT CKAP2L CKS1B CKS2 CLBA1 CLCA2 CLEC7A CLN5 CLN8 CLSPN CNNM2 CNOT9 COCH COL1A1 COQ2 COQ8A CORO1A CPAP CPEB4 CPNE7 CR1 CRACD CREBRF CSE1L CSF1 CSTF2 CTDSPL2 CTNNAL1 CTNND2 CTPS1 CTSB CTSS CXCL8 CXCR3 CYP4F2 CYP4F3 DARS2 DBF4 DBF4B DCK DCLRE1B DCXR DDIAS DDX11 DEK DEPDC1 DEPDC1B DEPP1 DGCR8 DGKI DHFR DHFR2 DIAPH1 DIAPH3 DIRAS1 DLGAP5 DMC1 DNA2 DNAI3 DNAJC18 DNAJC9 DNMT1 DOCK4 DOK7 DONSON DRAM1 DSCC1 DTL DTX4 DTYMK DUSP15 DUSP4 DUSP5 DUT DYM DYNLL2 DYRK1B E2F1 E2F2 E2F8 EAF2 EBI3 ECT2 EDA2R EEPD1 EGR1 EGR2 EGR3 EI24 EIF2A EIF3E EIF4A3 EME1 ENDOD1 ENO2 EOMES EPB41L2 EPS8L2 ERAP2 ERCC6L ESCO2 ESPL1 ESRRB ETS2 ETV4 ETV5 EVI2B EXO1 EXOSC8 EXOSC9 EZH2 F5 FAM111A FAM111B FAM222A FANCA FANCB FANCC FANCD2 FANCE FANCG FANCI FANCM FAS FBXO2 FBXO22 FBXO32 FBXO4 FBXO43 FBXO44 FBXO5 FCER1G FCMR FDXR FECH FEN1 FGD2 FGD6 FHL1 FHL2 FHOD1 FIG4 FIGNL1 FIRRM FLT3 FNIP2 FOXM1 FOXRED1 FOXRED2 FUCA1 FUS FZD1 GABBR2 GADD45A GAS2L3 GASK1B GBP4 GCLM GDF15 GDPD5 GFI1 GINS1 GINS2 GINS3 GINS4 GJC1 GLYATL2 GM2A GMPPB GMPS GNB4 GNG2 GOLIM4 GPAT2 GPATCH11 GPCPD1 GPI GPR137C GPR155 GPR157 GPR183 GPR19 GPR55 GPRIN1 GPSM2 GPT2 GRK5 GRM3 GRN GSN GSTCD GSTM4 GTSE1 H1-0 H2AC20 H2AX H2AZ1 H2AZ2 H2BC5 H2BC9 H3C6 HACD3 HASPIN HAUS5 HAUS7 HAUS8 HBP1 HCK HEATR4 HELLS HES1 HIRIP3 HJURP HLTF HMGB1 HMGB3 HMGXB4 HMMR HNRNPA2B1 HNRNPAB HPDL HPSE HROB HSD17B11 HSPA4L HSPA8 IDH2 IFI30 IFI6 IFIH1 IGBP1 IGDCC4 IKBIP IL10RA IL17B IL1R2 IL7 ILDR2 IMPA2 INCENP IQCB1 IQGAP3 ISCU ITGA1 ITGB1BP2 ITGB3BP ITGB7 ITGBL1 ITPKC ITPRIPL1 IVNS1ABP JMY JPT2 KANK2 KCNJ3 KCNQ1 KCTD12 KCTD15 KDM2B KIF11 KIF14 KIF15 KIF18A KIF18B KIF20A KIF20B KIF21B KIF22 KIF23 KIF24 KIF2C KIF4A KIF7 KIFC1 KLF10 KLF5 KLHL13 KLHL24 KLK1 KLK2 KNL1 KNSTRN KNTC1 KPNA2 KPNB1 KRTCAP3 KSR2 LACTB LAMP3 LAMP5 LAX1 LBH LBR LCE1E LDHA LGALS1 LGALS3 LGALS9 LGALS9C LGI4 LGMN LIF LIG1 LILRA4 LILRA5 LIN54 LIN9 LMBR1L LMNB1 LONP1 LRP8 LRR1 LRRC20 LRRC59 LRRC8D LRRCC1 LSM11 LTA LTB4R LURAP1L LY9 LYST MAD2L1 MAGED2 MAP2 MAPRE3 MARCKSL1 MASTL MCIDAS MCM10 MCM2 MCM3 MCM4 MCM5 MCM6 MCM7 MCM8 MCM9 MCMBP MDC1 MDM2 MELK MFSD2A MIB2 MKI67 MKNK2 MLH1 MMS22L MND1 MNX1 MOSPD1 MPP7 MS4A14 MS4A7 MSH2 MSH6 MSTO1 MT-ND6 MTBP MTFR2 MTHFD1 MTHFD1L MTHFD2 MTURN MUC5AC MVP MXI1 MYB MYBL1 MYBL2 MYCL MYO19 N4BP2L1 NAALAD2 NAALADL2 NAB2 NADSYN1 NAGLU NASP NBPF3 NCAPD2 NCAPD3 NCAPG NCAPG2 NCAPH NCAPH2 NCF2 NCOR2 NDC1 NDC80 NDFIP1 NDRG1 NECTIN4 NEDD4 NEIL1 NEIL3 NEK2 NEMP1 NEMP2 NETO2 NEXN NFAM1 NGFR NHSL1 NID1 NIM1K NOD1 NOL12 NOP53 NOP56 NOSTRIN NPAS1 NR1D2 NR2F1 NREP NRG2 NRGN NRM NRXN3 NSD2 NT5DC2 NTN4 NTPCR NUDT16 NUF2 NUP160 NUP188 NUP205 NUP58 NUP85 NUSAP1 ODF2 OIP5 OPTN OR2B6 ORAI3 ORC1 ORC6 ORMDL3 OTP OXCT1 PAPLN PAQR4 PARP1 PARP10 PARP2 PARPBP PBK PBXIP1 PCCA PCLO PCNA PDCD1LG2 PDSS1 PELI2 PGAM1 PGRMC1 PHACTR1 PHF19 PHF6 PHGDH PHLDA3 PHLDB3 PHTF1 PIDD1 PIF1 PIK3IP1 PILRA PIM2 PIMREG PKIA PKMYT1 PKNOX1 PKP4 PLA2G2D PLAU PLCB4 PLCXD1 PLEKHA6 PLEKHA7 PLEKHB1 PLIN4 PLK1 PLK4 PLXNB2 PLXNB3 PLXNC1 POC1A POGLUT3 POLA1 POLA2 POLD1 POLD3 POLE POLE2 POLQ POLR3G PORCN POU2F2 PPARGC1A PPDPF PPM1D PRC1 PRCP PRELID3A PREPL PRF1 PRIM1 PRIM2 PRIMPOL PRKAB2 PRKCH PRKX PRPF19 PRPS1 PRPS2 PRR11 PRR18 PSAP PSAT1 PSMC3IP PSRC1 PTCHD4 PTDSS1 PTK7 PTPN7 PWWP2B PXT1 PYCR1 PYHIN1 QPRT RACGAP1 RAD1 RAD18 RAD51AP1 RAD51D RAD54L RAD9B RADX RANGAP1 RASSF3 RASSF8 RBBP8 RBL1 RBM38 RBPJ RCCD1 RDM1 RECQL4 REEP1 REEP2 REEP4 REXO5 RFC1 RFC2 RFC3 RFC4 RFC5 RFK RFWD3 RGCC RIMKLA RIMS3 RMI1 RMI2 RND3 RNF19B RPA1 RPA2 RPS27L RPS29 RRAD RRAGD RRM1 RRM2 RRM2B RTKN2 RTL3 RTTN RUMY1 RUMY2 RUMY3 RUMY4 S100PBP S1PR2 SACK1D SAE1 SAMD1 SAMSN1 SANBR SAPCD2 SASS6 SATB1 SCML2 SCN2A SCRIB SCUBE3 SDCBP SDSL SEC24D SEMA6A SERPIND1 SERPINI1 SESN1 SESN2 SESTD1 SF3B4 SGCA SGK3 SGMS2 SGO1 SGO2 SH2D2A SH2D3C SH3TC1 SHCBP1 SHMT1 SIDT2 SIGLEC5 SIRT4 SKA1 SKA2 SKA3 SKP2 SLA SLAMF1 SLAMF7 SLC14A1 SLC15A4 SLC16A14 SLC1A5 SLC25A18 SLC25A35 SLC26A11 SLC2A5 SLC37A4 SLC38A5 SLC43A2 SLC43A3 SLC60A2 SLC6A16 SLC6A4 SLCO4A1 SLF1 SLFN11 SLFN12 SLFN12L SLFN13 SMAD9 SMARCA1 SMC1A SMC2 SMC4 SNX11 SNX21 SPAG5 SPATA18 SPC24 SPC25 SPDL1 SPIB SPIN4 SPOPL SPPL2A SREBF1 SRGAP2 SSRP1 SSTR2 SSX2IP ST3GAL5 STAMBPL1 STARD10 STAT3 STIL STK17A STMN1 STOX2 STRIP2 SULT1C2 SUPT16H SUV39H1 SUV39H2 SVIP SYCP2 SYF2 SYNJ2 SYNM SYTL1 SYTL2 TACC3 TAF15 TAF5 TANK TBC1D30 TBC1D31 TBC1D4 TBCCD1 TBCD TBX2 TCF19 TCFL5 TCHP TCOF1 TDP1 TDRD12 TEDC1 TEDC2 TELO2 TERT TESK2 TEX19 TEX30 TFDP1 TFR2 THEMIS TICRR TIGAR TIMELESS TIPE3 TIPIN TK1 TLCD3A TLCD3B TLL2 TLR3 TLR4 TMBIM1 TMEM106C TMEM150A TMEM191B TMEM191C TMEM201 TMEM209 TMEM273 TMEM68 TMPO TNF TNFAIP3 TNFRSF10B TNFRSF10D TNFRSF13C TNFRSF14 TNFSF9 TOE1 TONSL TOP2A TOPBP1 TP53I3 TP53INP1 TPGS2 TPRG1L TPST1 TPX2 TRA2B TRABD2A TRAF4 TRAIP TREML2 TRIAP1 TRIM22 TRIM3 TRIM38 TRIM56 TRIM7 TRIP13 TRMT9B TROAP TRPM4 TSPAN11 TSPAN12 TSPAN31 TSPOAP1 TSPYL2 TTC13 TTF2 TTK TTL TUBA1B TUBA1C TUBA4A TUBB TUBB4B TUBG1 TUBGCP3 TYMS UBASH3B UBE2C UBE2QL1 UBE2T UBR7 UBTD2 UHRF1 UNC119 UNG USP1 USP13 UST VAMP2 VANGL2 VASH2 VSIR WDFY1 WDHD1 WDR62 WDR76 WDR90 WEE1 WWOX XCL1 XKR6 XPC XRCC2 YBEY YPEL2 YPEL3 YPEL5 YWHAH ZBBX ZBTB2 ZBTB20 ZC2HC1C ZFAND1 ZFYVE1 ZGRF1 ZMAT3 ZNF215 ZNF273 ZNF277 ZNF33B ZNF367 ZNF385A ZNF44 ZNF441 ZNF442 ZNF443 ZNF519 ZNF561 ZNF563 ZNF627 ZNF658 ZNF682 ZNF703 ZNF714 ZNF93 ZWILCH ZWINT
